Paper: PMC10356452
Gene lists read by software from the paper's tables and supplementary files (Rummagene). Names were converted to human gene symbols, whatever the organism studied; row order is not kept.

Column: DM2023-2369352.pdf-6-mRNA_ID; DM2023-2369352.pdf-6-mRNA_name
Genes (20): AMIGO3 ARHGEF10 B3GNT7 C17orf107 C1QC CDRT4 COL5A3 FOLR3 FOSB G0S2 ID1 IFIT3 IGFBP2 JUN LAMP3 NR4A2 SEC14L2 TBC1D3G XKR3 ZNF716

Column: 2369352.f1.docx-5-mRNA_
Caption: Table S1 shows the detailed sequencing data of the samples. The primers are shown in Table S2. Table S3 shows the clinical information for all individuals involved in RNA sequencing. Table S4 and Table S5 show the coexpression network data and the data of predicted target genes of lncRNAs, respectively. Table S6 shows the ROC curve analysis of NT-proBNP and lncRNAs. Figure S1 shows the echocardiograms of all individuals involved in RNA sequencing  Click here for additional data file
Genes (68): ABCG1 ANKRD42 APLP1 ARMC3 ATP6V1B2 BATF2 C17orf107 CCR2 CD79A CDRT4 CKLF-CMTM1 COQ7 DIABLO DNAJC25-GNG10 DUSP28 DXO FAM47E FFAR3 FOS FOSB FPGT GALNT3 GBP1 GPR162 GRM6 H2AC15 H2AC8 H3C1 HES2 HLA-DOA ID1 IFI44 IFIT2 IFIT3 IFIT5 IFITM3 IL6R IQCN ISG15 ITIH5 JMJD6 LAMB3 LARGE2 LIPN MGAM2 MLLT11 MRC1 MYT1L P2RY14 PALM2AKAP2 PCDHB1 PLEKHG1 PPIAL4G PPP1R15A PTS RAPH1 RNF24 RTP4 SEC14L5 SLC26A11 SULT1B1 TLE1 TLR4 TNFSF15 TSPOAP1 YRDC ZFAND2A ZNF716

Column: 2369352.f1.docx-6-Target_gene_name
Genes (469): ABHD16B ABHD2 ACSF3 ACSS1 ADAM15 ADGRG1 ADGRL1 ADM ADPGK AIM2 AKAP17A AKNA ALDH1A3 ALDH3B1 ALG13 ALOX12 AMPD2 AMPD3 ANKRD11 ANKRD22 ANKRD37 ANKRD42 ANKRD55 AP1S3 APBA2 ARHGAP4 ARHGEF1 ARHGEF40 ARID1B ARIH1 ARMH1 ARRDC1 ASAH1 ASF1B ASH1L ATF4 ATF7IP ATP2A3 ATP6V1D ATXN2L B4GALT1 BACC1 BAZ1A BCL10 BCL6 BCLAF1 BEND2 BEND4 BHLHE40 BID BKGD BMERB1 BNIP3L BRCA1 BRME1 BTBD9 C10orf95 C12orf57 C17orf107 C19orf53 C19orf67 C1orf122 C1orf159 CABLES2 CALR CAPN1 CARD19 CARMIL2 CATSPER2 CBFB CC2D1A CCDC102A CCDC88B CCNK CCNL1 CD46 CD69 CD79B CDADC1 CDK16 CDK19 CDK5RAP3 CHD8 CHST11 CHST12 CIITA CIRBP CLASP1 CLEC4C CLTC COQ7 CORO1C CRIP1 CSF2RA CSNK1E CSRNP1 CTBP1 CTBS CYP51A1 DCAF15 DDAH1 DDIT4 DDX39B DENND4B DERL1 DGKQ DIABLO DLGAP1 DNAJB4 DNAJC25-GNG10 DOCK4 DPP7 DRC8 DSN1 DTD1 DUSP6 EAPP ECD EFHD2 EIF3I EIF4A1 EIF4A2 EIF4G1 ELOA EMC1 EMC3 EMD EOLA1 EPB41L5 ERVK3-1 ESYT2 EVPL FAM177A1 FANCD2 FAR1 FBXO34 FBXW8 FECH FGD4 FMC1-LUC7L2 FMNL1 FOS FOSB FOXN3 FUS GALC GAPDHS GATAD2B GINS4 GLYR1 GNAI3 GNB5 GNLY GOLGA4 GPR155 GTF2H2 GTPBP1 H2AZ2 H2BC15 H3C1 HELZ HES2 HIP1R HIPK1 HIVEP1 HLA-B HLA-DOA HMGB1 HMGCS1 HMGN3 HNRNPF HNRNPH1 HNRNPUL1 HSPA5 IDI1 IDO1 IFIT3 IFT20 IGF1R IK IL27RA ILK INPP5K INSIG1 IQCN IQSEC1 IRAK4 IRF2BP2 ITGB2 ITPRIP JAK3 JMJD6 JUN JUND KAT8 KCNC1 KCNE3 KDM4C KLF10 KLHL28 KLHL8 KPNB1 KRT73 LAP3 LBH LIMK2 LRBA LRIG1 LRP2BP LRPAP1 LTA4H LUC7L2 LUC7L3 LYRM1 LZTS2 MAGEE1 MAN2C1 MAP1LC3B MAP2K6 MAPK7 MAPK8IP3 MARF1 MATN1 MBNL1 MBP MCM5 MCM7 MCMDC2 MCRIP2 MED26 MGRN1 MIA2 MIB2 MIS18BP1 MISP3 MKLN1 MRI1 MRPL55 MX2 MYADM MYDGF MYL9 MYO5A MYO5C MZF1 MZT2A NANOS3 NBR1 NCAPD2 NCAPH2 NCBP2 NDRG2 NDUFA2 NDUFA6 NDUFV1 NEK9 NFKBIA NINJ1 NLRC5 NLRP6 NOTCH1 NSMF NUCLEOLIN NUDT10 NUDT16L1 NXF1 OSBPL10 P2RX5 P4HB PALM2AKAP2 PALM3 PATL2 PAXBP1 PCDHB1 PDCD4 PDE4DIP PDE5A PDGFC PDZD7 PHF20L1 PHKG1 PIDD1 PIK3IP1 PLK3 PNPT1 POC1B POC1B-GALNT4 PODNL1 POM121 POR POU2F2 PPIG PPM1K PPP1R12C PPP1R15A PPP1R2 PPP4R2 PPP4R3B PREX1 PRKACA PRMT5 PRRT3 PSMD7 PSMG4 PTGDS PTP4A1 PURB RAB1A RAB27A RABGEF1 RALBP1 RASA3 RB1CC1 RBM14 RBM23 RBM39 RBM47 REM2 REV3L RFX1 RGCC RGS1 RHOF RIPOR2 RNASEK RNF24 RNF43 RNH1 RNPS1 RPL18A RPL21 RPL28 RPL30 RPP38 RPS29 RRP12 SACK1F SAMD1 SARAF SASH3 SBDS SBF2 SCAF11 SDHA SEC14L1 SEC14L2 SEC14L5 SEC31A SERF1B SERGEF SERTAD3 SF3A1 SGMS1 SH2B1 SH3BP2 SIGLEC10 SIN3A SIRAL2 SIRPB1 SLC22A23 SLC25A26 SLC25A37 SLC2A1 SLC35G2 SLC4A8 SLC75A1 SLFN13 SMARCE1 SMN2 SMOX SPG7 SPOP SPTB SRD5A1 SREBF2 SRPRA SSU72 ST3GAL4 STK16 STK17B STX11 STX5 SUB1 SUMF2 SUN2 SUPT4H1 SYCE1L TAF13 TAGLN2 TARBP2 TCIRG1 TGIF2 TGIF2-RAB5IF THAP9 THOP1 THRA THUMPD1 THUMPD3 TIAM2 TIPE1 TK2 TMC8 TMCO6 TMEM258 TMEM63B TMEM91 TMEM9B TMPO TNKS TNS1 TOGARAM1 TOLLIP TOR2A TPTEP2-CSNK1E TRABD TRAPPC2B TRAPPC8 TRIM39 TRNAU1AP TRPM7 TSC2 TSC22D2 TSPYL2 TTYH2 TYMP U2AF1 UBC UBE2D3 UBE2H UBXN4 ULK3 VEGFB VPS13B WASHC2A WDR81 WNK1 XBP1 XIAP XPC XPO1 XRCC6 YJU2B YRDC YTHDF1 ZBTB11 ZC3H12A ZC3HAV1 ZCCHC2 ZDHHC20 ZFAND2A ZFAND5 ZFHX3 ZKSCAN1 ZNF106 ZNF143 ZNF226 ZNF236 ZNF257 ZNF274 ZNF326 ZNF470 ZNF487 ZNF582 ZNF652 ZNF683 ZNF746 ZNFX1 ZSCAN5A ZSWIM4
